Paper: PMC13557684
Source: Rummagene, which extracts columns of genes from supplementary tables. Genes are given as human symbols even where the study used another organism, and not in the table's order.

Column: v1.xml-Additional_Table_1-Subtype
Genes (11): SLC39A14, SLC39A9, SLC39A10, SLC39A12, SLC39A8, SLC39A11, SLC39A6, SLC39A5, SLC39A13, SLC39A1, SLC39A7
